Paper: PMC7521494
Gene lists read by software from the paper's tables and supplementary files (Rummagene). Names were converted to human gene symbols, whatever the organism studied; row order is not kept.

Column: aging-12-103668-s002..xlsx-Sheet1-Supplementary_File_2_141_genes
Caption: that remained in the overlapped spaces a in a Venn diagram (Figure 5A and **Supplementary File 2**)
Genes (141): SGK1, RPS6KB1, RAB27B, RFWD3, IPO9, RIC8A, REEP3, IL13RA1, DTNA, INHBA, IKBIP, PPP1R2, FOXN2, AKT2, BCL7B, RGS17, ANKH, RORA, MECP2, CALU, PTPRK, ARHGAP1, BMP4, ZNF398, ZNF704, LEMD3, ZEB2, ACAD9, ABHD2, STRN, SSX2B, SEC61A2, CALM1, IGF2BP2, SLC44A1, TPT1, CHMP7, ATP9A, ROBO2, SENP1, CYP2S1, ZFX, SACM1L, ACLY, NFAT5, EDN1, SSX2, SH3TC2, VSNL1, SLC43A3, BCOR, TAB3, KIF20A, TMEM185B, RNF41, MAPK10, SHOC2, ATRX, PABPC4L, ATP11A, GPD1L, KIAA1549L, CREBRF, PSMA4, HSPA8, BRCA2, OXSR1, ADIPOR2, ABHD14B, HDLBP, PPP2R2A, NF1, KLF7, LIMD1, TECPR2, MXRA7, PLXNA2, PUM2, NR3C1, FBXO32, ZNF689, SLC25A4, TANC2, ZKSCAN1, PLXDC2, TNRC6B, CISD3, GLUL, DIP2A, KIF5A, ATRN, LATS2, UFL1, C1GALT1C1, IGF2, IL6ST, CACNB3, ARIH1, SSR1, PLCXD3, AKT3, TTI1, PDPK1, ZNF746, P2RY2, PRUNE2, CKAP2, ZNF451, PARG, UBQLN2, PCP4, NAA30, SYT9, UNC13A, ATAD1, DAB2, SEMA6A, VGLL3, CDK6, MDM2, ABCC4, ZDHHC3, ADAM12, PDP2, TP53RK, FMNL3, SEMA6D, SSX3, SLC16A1, PBLD, EPHA5, SMIM12, LONRF2, RSPRY1, SLC35F5, STX6, FDFT1, SLC13A5, AHCYL1, SLC2A12, KPNB1
